Source: Rummagene, which extracts columns of genes from supplementary tables. Genes are given as human symbols even where the study used another organism, and not in the table's order.

Genes (9): CCL4, CCR2, CSF2, IFNGR2, IL10RA, IL10RB, IL7R, KDR, TNFRSF1B
Column: IJI-48-211.nxml--Gene_name

Genes (8): CCR2, CSF2, IFNGR2, IL10RA, IL10RB, IL7R, KDR, TNFRSF1B
Column: IJI-48-211.nxml--Gene_ID

Paper: PMC7753408
